Paper: PMC10980501
Gene lists read by software from the paper's tables and supplementary files (Rummagene). Names were converted to human gene symbols, whatever the organism studied; row order is not kept.

Column: medi-101-e30393.nxml-Table_2-Top_10_upregulated_mRNAs
Genes (10): LCN2 ITPRID1 MNX1 SPINK1 COL10A1 PITX1 SPP1 CEACAM5 LEMD1 HS6ST2

Column: medi-101-e30393.nxml-Table_2-Unnamed_3
Genes (8): WIF1 CA4 CCK PTPRQ ITLN1 SLC16A12 SOSTDC1 ITLN2
